Paper: PMC7113194
Gene lists read by software from the paper's tables and supplementary files (Rummagene). Names were converted to human gene symbols, whatever the organism studied; row order is not kept.

Column: 13258_2019_Article_902.nxml--GENE
Caption: \usepackage{wasysym} \usepackage{amsfonts} \usepackage{amssymb} \usepackage{amsbsy} \usepackage{mathrsfs} \usepackage{upgreek} \setlength{\oddsidemargin}{-69pt} \begin{document}$$B_{1}$$\end{document}B1 were considered responses for GWAS. Tables **4**  Results of the genome-wide association study with \documentclass[12pt]{minimal} \usepackage{amsmath} \usepackage{wasysym} \usepackage{amsfonts} \usepackage{amssymb} \usepackage{amsbsy} \usepackage{mathrsfs} \usepackage{upgreek} \setlength{\oddsidemargin}{-69pt} \begin{document}$$B_{0}$$\end{document}B0 as the responseGCKCDKAL1TMPRSS6PRKCEALDH1A2LPL(dist = 7876),SLC18A1(dist = 169,720)LPL(dist = 27,816),SLC18A1(dist = 149,780)PSRC1HMGCRANKRD31(dist = 70,776),HMGCR(dist = 29,514)ANKDD1BCOL4A3BPLDLRGCKRTRIB1(dist = 35,762),LINC00861(dist = 448,358)ZNF512ZPR1LINC00900(dist = 980,909),BUD13(dist = 7059)LPL(dist = 22,920),SLC18A1(dist = 154,676)SIK3
Genes (14): ALDH1A2, ANKDD1B, CDKAL1, CERT1, GCK, GCKR, HMGCR, LDLR, PRKCE, PSRC1, SIK3, TMPRSS6, ZNF512, ZPR1

Column: 13258_2019_902_MOESM1_ESM.docx-0-GENE
Caption: Supplementary material 1 (DOCX 2019 kb)
Genes (21): AFF1, ALDH1A2, ANKDD1B, ASCC1, CDKAL1, CERT1, FAM13A, GCK, GCKR, HECTD4, HMGCR, LDLR, MIGA1, PRKCE, PSRC1, RFC5, SIK3, TMPRSS6, ZBTB38, ZNF512, ZPR1
